Gene lists read by software from the paper's tables and supplementary files (Rummagene). Names were converted to human gene symbols, whatever the organism studied; row order is not kept.

Genes (26): ABCA6 APOD ARL4C BOC CDH11 DLC1 DMKN DRAM1 FGF5 HS3ST3B1 IL31RA IL33R L1CAM MAPK4 MTSS1 NHERF2 NMT2 NPY PRSS21 SFRP1 SLC39A8 SLIT2 TAC1 TMTC1 TNFRSF1B ZBED2
Column: 41598_2025_Article_26025.nxml-Table_1-ID; 41598_2025_Article_26025.nxml-Table_1-Gene

Genes (200): ACP5 ACTN2 ADAMTS16 ADCY2 ADGRG2 ADGRL4 ADH1B ADORA1 AGMO ALDH1A3 ANKH AP1S3 APOL4 AQP1 ARHGAP28 ARHGAP44 ARX B4GALNT3 BAMBI BMP5 BOC BRINP1 C1GALT1C1 CA11 CA14 CA2 CACNB4 CACNG7 CADM3 CCDC80 CD14 CDH11 CDON CHDH CHST15 CHST6 CILP CLSTN2 COL12A1 COL14A1 COL21A1 COL26A1 COL4A3 COL8A2 COL9A3 CPXM2 CRLF1 CSDC2 CSMD1 CX3CL1 CYSLTR2 DIRAS3 DLG2 DUOX2 DUOXA2 ECRG4 EGFL6 EGFR ENDOD1 ENPP2 ERBB3 ERMP1 FADS2 FAM13C FAM167A FAT3 FGB FGD3 FGF10 FGF5 FGFR2 FGG FOXJ1 G0S2 GALNT1 GALNT14 GAS1 GLUL GMNC GPC5 GPR37 GRAMD1B GRIK5 GSDMC GUCY1A2 HCN1 HHEX HMGCLL1 HR HTRA1 HYAL1 IL11RA INSYN2B ITGB4 KCNE4 KCNG1 KCNJ15 KCNK5 KIAA0040 KIT L1CAM LGSN LMX1B LOXL3 LRRN3 MAFB MAOB MAPK4 MGARP MGP MPP7 MXRA5 MXRA8 NCAM1 NDNF NFASC NOX5 NPNT NPR3 NR3C2 NTS NUP210 OBSL1 OLFML1 PCBP3 PCDH18 PCDH7 PCSK1 PCSK1N PDE1C PDE3A PI15 PIEZO2 PLCD3 PLEKHH1 PLPP3 PLPPR5 POU6F2 PPARGC1A PPL PPM1H PRDM8 PRLR PRRC2A PRSS21 PTGER2 PTPRB RAB30 RAMP1 RBP1 RERG RHOV RIPK4 RORC RSPO2 RSPO4 SBK2 SCARA5 SCG2 SDC2 SEMA3B SERPINB7 SERPING1 SFMBT2 SLC7A8 SLC9A9 SLIT2 SLITRK1 SOX21 SPINT1 SSC4D SSC5D ST8SIA2 STEAP1 STON2 SULF1 SULF2 SYT12 TAC1 TCEAL2 TCF4 TDRD12 TFAP2B TGFBR3 THBS3 TLL1 TMEFF2 TMEM119 TMEM63C TNFSF10 TSLP UNC13A VAV3 WDR86 WFDC1 WNT7B ZDHHC15 ZNF423 ZNF711 ZNF804A
Column: 41598_2025_26025_MOESM1_ESM.xlsx-214_DRGs-Unnamed_1

Genes (182): ACP5 ACTN2 ADAMTS16 ADCY2 ADGRG2 ADH1B ADORA1 AGMO ANKH AP1S3 APOL4 AQP1 ARHGAP28 ARHGAP44 ARX B4GALNT3 BAMBI BMP5 BOC BRINP1 C1GALT1C1 CA11 CA14 CA2 CACNB4 CADM3 CCDC80 CD14 CDH11 CDON CHDH CHST15 CHST6 CILP CLSTN2 COL12A1 COL14A1 COL21A1 COL26A1 COL4A3 COL8A2 COL9A3 CPXM2 CRLF1 CSDC2 CSMD1 CX3CL1 CYSLTR2 DIRAS3 DLG2 DUOX2 DUOXA2 ECRG4 EGFL6 EGFR ENDOD1 ENPP2 ERBB3 ERMP1 FADS2 FAM13C FAT3 FGB FGD3 FGF10 FGFR2 FGG FOXJ1 GALNT1 GALNT14 GAS1 GLUL GMNC GPC5 GPR37 GRAMD1B GRIK5 GSDMC GUCY1A2 HCN1 HMGCLL1 HR HTRA1 HYAL1 IL11RA ITGB4 KCNE4 KCNJ15 KCNK5 KIAA0040 KIT L1CAM LGSN LMX1B LOXL3 LRRN3 MAFB MAOB MAPK4 MGARP MGP MPP7 MXRA5 MXRA8 NCAM1 NDNF NFASC NOX5 NPNT NPR3 NTS NUP210 OBSL1 OLFML1 PCBP3 PCDH18 PCDH7 PCSK1 PCSK1N PDE1C PDE3A PI15 PIEZO2 PLCD3 PLEKHH1 PLPP3 PLPPR5 POU6F2 PPARGC1A PPL PPM1H PRLR PRRC2A PRSS21 PTGER2 RAB30 RAMP1 RBP1 RERG RHOV RIPK4 RORC RSPO2 RSPO4 SBK2 SCARA5 SCG2 SDC2 SEMA3B SERPINB7 SERPING1 SFMBT2 SLC7A8 SLC9A9 SLITRK1 SOX21 SPINT1 SSC4D SSC5D ST8SIA2 STON2 SULF1 SULF2 SYT12 TAC1 TCEAL2 TCF4 TDRD12 TFAP2B TGFBR3 THBS3 TLL1 TMEM119 TMEM63C TNFSF10 UNC13A VAV3 WDR86 WFDC1 WNT7B ZDHHC15 ZNF423
Column: 41598_2025_26025_MOESM2_ESM.xlsx-214_DRGs-Unnamed_1

Genes (18): ADGRL4 ALDH1A3 CACNG7 FAM167A FGF5 G0S2 HHEX INSYN2B KCNG1 NR3C2 PRDM8 PTPRB SLIT2 STEAP1 TMEFF2 TSLP ZNF711 ZNF804A
Column: 41598_2025_26025_MOESM3_ESM.xlsx-214_DRGs-Unnamed_1

Paper: PMC12657521
